Paper: PMC10087102 (part 1 of 8)
Gene lists read by software from the paper's tables and supplementary files (Rummagene). Names were converted to human gene symbols, whatever the organism studied; row order is not kept.

Column: LSA-2023-02054_TableS6.xlsx-DEG_p-adj_0_001-gene_id
Genes (842): ZNF528, GASK1A, CFTR, RHOJ, SPOCK1, RRAS, COL8A1, KCNT1, KLF12, P2RX2, ALK, SORCS3, TOX, CYP4X1, SPINT1, LRRTM4, CYP27B1, KCNJ8, MEOX1, FILIP1, EHBP1L1, DSCAML1, NABP1, PIWIL4, TMEM59L, TUBB8B, PSKH2, HGFAC, MYH15, USH2A, ST8SIA4, CTNND2, HSPB8, TMEM114, B3GAT1, CFAP58, MDGA1, CNTN1, PAX7, ZBTB46, SLITRK5, YPEL3, RASGRF1, CCND1, BHLHA15, SCUBE3, PLXNC1, TENT5B, HSPA2, VWF, DKK1, SLC26A5, CCNH, DIAPH2, MRPL36, SCN9A, SERF1B, PAX5, FLRT2, SH2D3A, ELFN1, TMEM200B, RPL14, C6orf141, MRPS25, LAMC2, SPINK5, ALKAL1, DDR2, UBE2QL1, CT55, NUTM2B, ADGB, C1R, SLC14A2, THOC1, PPARGC1B, NCAM2, SYNDIG1, CHST1, SERPINF1, INSRR, RAB38, FZD10, CRTAC1, ADGRL3, IMPDH2, ATOH1, RIMBP3, ZNF608, CAPN14, ANXA1, CRHR2, SULT1C4, FOXQ1, CACNG4, GALNT3, SNAP91, RSAD2, PERM1, LUZP2, C2CD4C, FLRT3, SEMA3D, TMEM179, SYT16, ANXA8, PLEKHG4B, ALCAM, KCNK10, SLC16A7, PLA2G4A, ARX, DUSP10, ADRA1D, KCNH3, GRB14, DDIT4, CAV3, IL16, H2BC8, PIANP, NDRG1, NKAIN3, FHAD1, CASP8, NRG1, FBN3, LHX8, GNL3, ETS1, CTNNA3, SEMA3E, MUC16, MAL2, GRIA3, FAM111A, FBXL6, VWA5A, TRIB1, TRPM5, CDH23, IL6R, CPNE4, SCN3A, OLFM1, SYTL2, ITIH6, LRP1B, FOXD2, COL5A1, KNDC1, DIMT1, ADGRD2, DEF6, TMEM178A, NXPH2, ERFL, SEL1L2, CFAP99, C1QTNF1, KCNQ1, PLPPR3, NEGR1, ARHGAP40, RTN4RL1, SLC26A7, CD163L1, PLSCR2, FBN2, TFPI, TRPC5, ST8SIA2, SEMA3C, IKZF2, DTX1, SLC2A3, KCNH1, PSD2, SLC6A17, CHRDL2, RBP7, TP53INP1, TMEM130, STMND1, UNC80, FAM133A, CD1D, NTF3, NREP, DYSF, GABRE, ADAM12, SEPTIN5, DUOX2, ZMYND10, LRRC71, ANKK1, PGF, NBEAL2, PDGFD, NDST4, DCLK3, ASTN1, SLC6A5, KRABD2, FNDC1, ST6GAL2, BCHE, ZNF91, FGF13, HOXC10, PCSK2, BMPER, SEMA3A, DCHS1, PPFIA2, DEFB134, TAFA4, MAP6, SLC12A8, H2AC8, HMGCLL1, SYCP2, OR2L5, LDB2, TRIM17, NINJ2, BHLHE41, LRRC15, MYO7A, FMN1, ANXA3, ARRDC3, TMPRSS2, PCDH10, SLC2A9, CACNA1I, ABCG1, SP6, ZMAT1, MGAT5B, UGT2B4, RASAL1, GRM4, STING1, RSPO1, SULF1, MGST1, DMKN, DUSP7, TERT, RGS6, UGT8, EDIL3, ZNF233, JAKMIP3, CDH4, KCNB1, ENTPD2, FGF12, RAB27B, SV2B, TMEM200A, LRRC4B, PDGFB, VSIR, SYT11, HCN4, KCNK9, SAMD3, GNAO1, SAGE1, ZNF304, TMEFF2, FUT9, LRFN5, EPHA3, ADAMTS5, CMBL, LEAP2, SCN2A, PTPRO, PTCHD1, TRIM67, PAPPA2, TRPV3, RTL9, DYNLRB2, KANK4, DLX3, EDA2R, KLHL4, VEGFC, HS3ST4, SLC6A2, NACAD, SMOC2, TNFRSF1B, NXF3, NRIP2, KCNA3, SHANK1, TUBB8, FIGNL2, ZSCAN18, ONECUT3, NTNG2, EPHA6, CCDC178, SLC38A4, ATG9B, ISOC1, CNGA4, TGFB1I1, ZNF726, ADARB2, ENOSF1, FLT3, RND2, L1CAM, IGFBPL1, MATK, CYRIA, CAMKV, TRPC3, CHSY3, JAKMIP2, CPSF4L, ENPP2, OSBPL7, FBXL7, ADGRA1, LAMB3, PLPPR5, MINAR2, GHRL, PCDH17, OLFML2A, AGBL1, IL5RA, HTR1F, LGALS3BP, NKX6-2, PLCH2, AMER2, GRIK3, SYTL3, CYS1, KEL, ACTL8, NTRK3, NOL4, GPA33, CCDC125, FAM163B, FOXB2, PDE1C, FMNL1, OLFML2B, IGF2, DMBX1, RAG1, PLEKHS1, GSG1L, COL19A1, PRR29, JSRP1, GPM6A, CBLN1, DOCK10, DTX3, KLF2, SNX19, THSD7B, CALCRL, IGSF1, XYLT1, MEIS3, GPRC5A, REELD1, PCBP3, ASPG, SLC1A2, SCN4B, TKT, PLPP7, KCND2, PTPRH, NNMT, ACSBG1, BMERB1, SLC22A13, KCNS3, ABCC9, RND3, RPL22L1, SLC22A14, SHC2, SEMA6B, DPP6, SOX18, HAS2, GAD2, IQCM, CHRD, COL15A1, TMEM271, LHX2, CR1L, CADM2, ENTPD3, KCNA2, KCNG2, PTPRE, MAF, SPAG17, UNC5D, RRP9, TMEM158, OPRL1, UNC5C, PLEKHG1, DACH2, ST8SIA1, SORCS1, TMEM132E, NSG1, GCNT2, MDGA2, FNDC11, SLC5A8, DLGAP1, CSMD2, ANKRD1, SLIT3, TNFAIP2, PCDH19, NPFFR2, MMP24, ZNF442, PID1, ADCY2, UCHL1, ACAN, SLC1A6, CNTN4, KCNK2, ENPP6, SLC24A3, PLXNA4, SLC7A10, TENM2, DUSP26, SCARA5, IFITM3, SACK1B, NEURL1, HSPA9, RELN, ITGA11, SEPTIN4, DDX60L, C1orf185, SLCO3A1, MEF2C, GCGR, POLR3G, VPS9D1, SYT9, GATA5, MORN5, PFKFB1, TNFRSF14, ASIC2, B3GNT8, IFI27L2, HYDIN, PDE1A, PARVG, HRH1, KCNK12, RNF180, CDH22, FREM1, PLXNA2, CDH10, GFRA2, SHROOM2, MPPED1, SYT2, BEAN1, SLC8A3, CSAG3, ADAMTS19, LOX, OSMR, MAPK11, KREMEN2, LRRC69, SYT14, XKR4, RNLS, OSTN, GLIS1, AMZ1, SETBP1, B3GALT5, CYP7B1, DGKG, ANOS1, SLC6A11, ELAVL4, SLC6A15, ADAMTS18, MRPS30, NAALAD2, DNAH17, ADAMTS2, MCIDAS, FOLH1, UGT3A2, LAMB4, DNAAF11, ITGA4, RPL32, PIEZO2, CTXND1, GJA1, IL1RAPL1, OR2J3, DMRTA1, INHBA, CDH11, FAM194C, FOXF1, LRMDA, PPP1R3A, EPHA5, WSCD2, PAPPA, MATN3, LSAMP, ZNF396, ETV5, ZNF563, HEATR4, SORBS2, RDH16, PDE3A, STK32B, FRMPD4, FIBCD1, CHRNA4, GALNT5, QRFPR, SLC1A3, C2CD4A, FAT3, GLUD2, CACNA1G, CPAMD8, LMO3, CDH18, DENND2A, LTBP2, BIK, PROK2, TRPV4, MYO15B, KCNMB3, AMOT, FAM181B, GOLGA7B, GALNTL6, ZNF469, TNC, TCHH, HLA-DOA, CD34, KCNMA1, EFCC1, GPR143, SLC24A2, RHOU, PLPP2, UBA7, CORO2B, AGAP2, ACADL, IGFL4, RENBP, HS3ST5, DCDC2C, GRIN2A, UTS2R, NELL1, ANKRD24, GAP43, AGBL4, NOVA2, VWDE, DGKI, SOCS3, FBXO15, HRH2, TLE4, ST3GAL1, BRINP2, ANKFN1, CIMAP3, COL22A1, TRNT1, WDR36, BHLHE23, ERG, IQSEC3, FMO4, LGALS3, RGS16, PLD5, DNALI1, TEKTIP1, FOXA2, EMILIN2, MYL12B, HES7, IGLON5, ATXN1, FNDC5, EVA1B, PLAC8L1, NCAN, PVALB, SULT2B1, ANKRD16, FOXB1, UQCC5, IL12A, KLHDC9, DPYSL3, TMEM154, CCKBR, GRM8, CDKN1A, DNER, PPP2R2B, KCNN2, TMOD1, ADGRB3, NR5A1, SUSD5, DCDC2, TRMT10C, SLC6A6, TLL1, SRPX2, RIPPLY3, TMEM72, NGFR, TCERG1L, BRIX1, VAT1L, SERTAD4, STX1B, CACNG7, TTYH1, IGSF10, MARCHF11, INPP4B, SOX30, CPED1, SHFL, CDH12, ANO1, SLC16A12, ATP8B3, CLCN4, SNTG1, CACNG6, WIF1, ZNF475, VIPR2, TMEM255B, SRPK3, C16orf86, PROX1, ARHGAP33, FOXO4, RBFOX1, NALCN, CORIN, BMP3, TRMT1, HAND1, UQCRQ, NGF, C1QTNF2, HSPA1A, SMIM36, SLC60A1, SLC39A4, RPS23, NRXN2, KATNAL2, PACRG, FANCF, FGD5, MAML2, SPNS2, RUNX1T1, RPSA, TLE2, B3GALT1, CHCHD4, GRID2, SCUBE1, STK32A, EBF2, BMP2, RAD9B, WWC3, ADAMTSL1, DTX4, KCNH6, PRLR, RORB, PGCKA1, ZBED3, IQCN, PEX5L, VGLL3, CFAP161, ATP2B2, SERF1A, NFASC, EPHB6, DDX60, LOC124903233, MYC, GRM7, BAALC, ERBB4, SORCS2, NALF1, MMP21, AVPR1A, SLC7A11, LHFPL3, LIMS2, OR2L8, REPS2, SHD, PRKG2, LAMA2, GRIN3B, RAI2, PLEKHA2, FLRT1, MYRF, ENTPD8, CACNA1A, CNIH2, SKAP1, CACNG5, TIPE3, ATP8A2, ESR1, TRPC4, LDHB, LRATD1, ZNF467, MMD2, CPO, CYP3A43, NMUR1, CCDC175, THPO, IFI6, MAP2, GPR50, FOSL1, CD96, ZNF808, PRSS23, CFAP46, GDAP1L1, TENT5A, GAB3, FAM131B, NDUFAF2, CCDC68, LINGO3, MYCN, PLPPR4, EFNA2, SLC13A5, SP100, CHRNA3, COL20A1, POMC, SPARC, AARD, CCDC7, SPOCK3, CDC42BPG, C10orf90, IFI44L, PTPRZ1, MKRN3, ZBTB16, TBX21, STXBP5L, ANKUB1, FSCN2, AFF2, FGF14, KLF15, DNAI1, CNTN3, SPDYC, BCL6B, CIROZ, DOK7, DPYD, DPP4, KCNQ3, FLI1, GDF6, KCND3, SEZ6L, TLCD3B, BEST3, IFIT2, CACNA1E, COL6A6, IFRD2, WDR72, CHD9NB, MEIOC, KCNJ3, NAT16

Column: LSA-2023-02054_TableS6.xlsx-DEG_p-adj_0_001-gene_name
Genes (850): UGT8, PLD5, RPS23, BEAN1, RND3, SPOCK1, LRATD1, STK32A, IL1RAPL1, XYLT1, CTXND1, TRIB1, FLRT2, MAP2, BEST3, CACNA1I, MYRF, DPYSL3, INPP4B, SKAP1, LGALS3BP, ARHGAP33, SNX19, FOXB1, CSMD2, KCNMA1, DYSF, SOX30, PTPRZ1, LRFN5, C2CD4A, GALNT3, DNAAF11, ENTPD3, PLEKHG4B, GALNTL6, EPHA6, RAB38, RNLS, PCDH17, OLFML2B, LDB2, COL8A1, ATP2B2, L1CAM, COL15A1, DMKN, NXF3, REPS2, PDGFD, ZNF91, ATOH1, ANO1, SYNDIG1, NFASC, SLC13A5, NREP, SOCS3, CYP7B1, SLC24A3, RSAD2, LAMC2, LAMB3, RTN4RL1, USH2A, FBXL7, CTNND2, DOK7, ISOC1, NAT16, KLF2, GDAP1L1, CAV3, MATR3, LHX2, SULF1, HYDIN, KCNA3, IFIT2, PAPPA2, WIF1, OR2L5, CHST1, REELD1, INSRR, GHRL, MKRN3, PCSK2, KCNMB3, COL20A1, ZNF233, OLFM1, CACNA1E, SMOC2, TGFB1I1, TMEM271, TMEM130, RPSA, ADGRL3, DNAH17, CLCN4, SLC16A12, BCL6B, TENT5B, ADGRA1, DMBX1, FOLH1, RAI2, FNDC5, SCN3A, EPHA5, DUSP10, CCNH, ZNF304, GPR143, RBP7, NELL1, CNTN4, RBFOX1, C1QTNF2, ERFL, CR1L, SLC6A2, C1R, CACNG7, FAM131B, CYP3A43, CFAP99, OPRL1, MATN3, CCDC7, OLFML2A, DEFB134, ANKUB1, KCNJ3, TRPC3, RND2, NNMT, NDUFAF2, DDR2, CNTN1, IGFBPL1, KCNK9, SEL1L2, TNFRSF14, EPHA3, VEGFC, IQCN, TNFRSF1B, MEOX1, ITGA4, FNDC11, CCDC175, DGKI, PTPRO, SLITRK5, TMOD1, DPP4, CT55, TRIM67, VPS9D1, PSD2, CYRIA, ARX, EDIL3, TEKTIP1, UBE2QL1, SPNS2, HLA-DOA, ADAMTS19, FSCN2, TTYH1, CPO, CYP27B1, ADAMTS2, NAALAD2, NOVA2, SULT2B1, SOX18, TMEM255B, SYCP2, ABCC9, CNTN3, CHRDL2, PGCKA1, RPL32, RASAL1, LHX8, DDX60, SPARC, PLEKHS1, MYH15, C16orf86, FLRT3, KCNT1, NALCN, LSAMP, MCIDAS, SPINT1, RASGRF1, PAX7, CFAP46, KATNAL2, DCDC2C, MGST1, HES7, SCUBE1, ETS1, B3GALT5, RUNX1T1, TMEM154, SLC6A17, CACNG5, MINAR2, SEZ6L, CD34, CD163L1, CDH12, HOXC10, SEMA6B, VWF, RAD9B, BMERB1, RTL9, C6orf141, GOLGA7B, TUBB8, IL12A, PPP2R2B, SAGE1, GRB14, BAALC, EFCC1, PROX1, ZMYND10, NOL4, SAMD3, CBLN1, AVPR1A, KCNH6, SLC38A4, LAMB4, PFKFB1, TMPRSS2, B3GAT1, NINJ2, CPNE4, TLL1, MEF2C, ANKRD16, RAG1, TNFAIP2, DUSP7, HEATR4, SYT9, ENTPD8, ELAVL4, DUOX2, DOCK10, THPO, PLXNC1, KCND3, SULT1C4, HAND1, CACNA1A, ATP8B3, CCDC125, WSCD2, ADGB, TERT, STXBP5L, FGF14, CCDC178, CPAMD8, SEPTIN5, LRP1B, RSPO1, LHFPL3, SLC6A11, NUTM2B, EVA1B, PRR29, GAD2, CHSY3, CCND1, NKAIN3, OSBPL7, GPR50, UNC5C, PVALB, PPFIA2, NRG1, MPPED1, GRM7, FAM111A, NR5A1, SLC6A5, MYCN, SLC1A3, AARD, TMEM132E, FOXF1, TMEM178A, CDH10, TMEM72, SLC22A13, ZNF469, FOXB2, PLPP7, TRIM17, PRSS23, PLPPR5, CIMAP3, SNTG1, BMPER, FBXO15, EPHB6, BMP2, ACTL8, DDX60L, DNALI1, ADGRD2, AFF2, SPINK5, ZBTB46, FREM1, ZMAT1, ZSCAN18, KCND2, HCN4, MYL12B, ANOS1, DPP6, ADAM12, CACNG4, PDE3A, FNDC1, DCLK3, PLEKHG1, CRYZL2P-SEC16B, C1QTNF1, ETV5, KLF15, AGAP2, ENPP2, FZD10, TIPE3, ZNF475, TAFA4, SUSD5, IFI44L, DTX3, ITIH6, SPOCK3, B3GALT1, DYNLRB2, ALKAL1, HTR1F, COL19A1, XKR4, SERF1A, NGF, GNAO1, DSCAML1, NBEAL2, KCNH1, MEIOC, YPEL3, STK32B, GRM4, DNER, UCHL1, POMC, MAF, SLC26A5, PPP1R3A, ADAMTS5, GDF6, TBX21, HGFAC, MAML2, CHRNA4, ZNF563, TRMT1, WDR36, CTNNA3, THSD7B, KCNH3, IGFL4, LINGO3, RDH16, GRIA3, GFRA2, RRP9, SETBP1, TRPV3, SP6, RNF180, RPL22L1, MGAT5B, CORIN, WDR72, ST8SIA2, MARCHF11, CORO2B, TMEM179, ZNF442, SRPX2, PROK2, PLPPR3, CD96, KCNA2, KCNK10, ENTPD2, FILIP1, LRRC15, SLC14A2, RGS6, IGF2, WWC3, CDH22, PERM1, UTS2R, GLUD2, PDE1C, JAKMIP2, SLC39A4, ALCAM, KCNB1, LIMS2, VWDE, FMN1, ST3GAL1, BHLHA15, SLCO3A1, LRRC4B, P2RX2, GCGR, PPARGC1B, TRNT1, AGBL4, ATXN1, H2BC8, NDRG1, KCNK2, TRPC5, IFRD2, AMOT, FAT3, ZBTB16, GPM6A, HSPA9, SEPTIN4, SLC6A6, FAM133A, PCBP3, CACNA1G, NTF3, DGKG, FOXO4, EBF2, CHCHD4, PLCH2, BHLHE41, ENOSF1, MT-CYB, SNAP91, FUT9, QRFPR, RHOU, ATP8A2, SORCS1, FOXA2, OSMR, HSPB8, SLC2A3, ACADL, PTCHD1, PTPRE, TMEM158, PGF, NXPH2, STX1B, ABCG1, ONECUT3, TLE4, NABP1, SHROOM2, NSG1, FHAD1, SLC22A14, NCAM2, RHOJ, LOX, SLC7A11, GASK1A, IGSF1, ZNF608, MT-ND1, KLF12, PIWIL4, CAPN14, FMNL1, ANKK1, LUZP2, SYTL2, OR2L8, LOC124903233, FLT3, PCDH10, FIGNL2, KCNQ3, SEMA3D, TRPV4, PLPPR4, TRPC4, NMUR1, KCNK12, GRM8, INHBA, IGSF10, MAP6, PLSCR2, IMPDH2, ANKFN1, FOXQ1, PACRG, LDHB, ZNF467, NKX6-2, CSAG3, IGLON5, PRKG2, FBN3, ZNF528, GNL3, CYS1, ZNF726, SHD, SCN2A, COL6A6, SLC7A10, SHC2, IQSEC3, ZNF808, IFITM3, CCDC68, PLA2G4A, RPL14, CHRD, GSG1L, CPED1, TENM2, NRIP2, SCN4B, SHANK1, TUBB8B, PDE1A, ADARB2, PAPPA, NACAD, HS3ST5, UBA7, ST8SIA4, SHFL, NPFFR2, VGLL3, FLI1, RENBP, EDA2R, PLPP2, MATK, DMRTA1, FAM194C, FGF13, CASP8, KEL, NEGR1, CDH18, LAMA2, MRPL36, NOX5, CNGA4, TMEM200A, SERPINF1, BHLHE23, CCKBR, UNC5D, SEMA3E, CADM2, KCNN2, MMD2, HRH2, CRHR2, UQCC5, GPA33, SLC12A8, NTNG2, IL16, TCERG1L, SRPK3, FGD5, SLC6A15, PTPRH, TMEM114, LGALS3, ADRA1D, HAS2, NEURL1, CALCRL, SLC1A2, SLIT3, AGBL1, TFPI, KLHDC9, CFAP58, DTX4, THOC1, SYT16, EHBP1L1, MYC, HRH1, STING1, RORB, SCN9A, FAM181B, DACH2, ESR1, SACK1B, MYO7A, SORCS2, AMZ1, ASTN1, VAT1L, B3GNT8, ST8SIA1, HSPA2, LMO3, CDKN1A, FBN2, ENPP6, BRINP2, ADAMTS18, GAB3, TENT5A, DIMT1, KCNQ1, MMP21, CMBL, PRLR, GRIK3, OSTN, LTBP2, RAB27B, BIK, H2AC8, SPDYC, ERG, SLC2A9, LEAP2, MORN5, VSIR, SYT11, SCARA5, OR2J3, ITGA11, DTX1, GABRE, KRABD2, TCHH, FMO4, GAP43, MDGA2, PLXNA2, DUSP26, SPAG17, TNC, SMIM36, GRIN2A, CYP4X1, SP100, KLHL4, DNAI1, ANXA1, NTRK3, DDIT4, SCUBE3, PAX5, MUC16, SYT14, FIBCD1, TRMT10C, ACAN, KCNS3, PLXNA4, GRID2, MRPS25, SERF1B, MAPK11, ACSBG1, GCNT2, MT-ND2, JSRP1, ADGRB3, MYO15B, KCNJ8, NALF1, MT-ND6, GPRC5A, RELN, GLIS1, EMILIN2, RGS16, GALNT5, PDGFB, TLCD3B, PARVG, HMGCLL1, RIMBP3, ASIC2, KNDC1, SLC24A2, PIANP, UQCRQ, DENND2A, TP53INP1, ANXA3, FGF12, BCHE, SLC60A1, TMEFF2, PCDH19, COL5A1, SH2D3A, IL6R, ERBB4, AMER2, ANKRD1, RRAS, DPYD, COL22A1, DLX3, FRMPD4, CIROZ, FLRT1, LRRTM4, VWA5A, JAKMIP3, SLC16A7, SV2B, NRXN2, PIEZO2, NCAN, PLAC8L1, KCNG2, SLC5A8, CDC42BPG, ARRDC3, FAM163B, GATA5, PLEKHA2, ELFN1, ASPG, BMP3, MAL2, DEF6, IFI27L2, PSKH2, DCHS1, SYT2, FBXL6, GRIN3B, POLR3G, FANCF, MRPS30, CPSF4L, LRRC71, IKZF2, DKK1, ANKRD24, TOX, DLGAP1, TMEM200B, FOXD2, FOSL1, RIPPLY3, TRPM5, CDH4, KREMEN2, SLC1A6, CACNG6, CFTR, DCDC2, BRIX1, SEMA3A, CDH23, MDGA1, C1orf185, DIAPH2, UGT2B4, ANXA8, ZBED3, ALK, CDH11, MMP24, SEMA3C, CD1D, ST6GAL2, SORBS2, VIPR2, C10orf90, IL5RA, CRTAC1, LRRC69, IQCM, NGFR, HS3ST4, IFI6, ARHGAP40, NDST4, SLC8A3, SORCS3, ADCY2, GJA1, CNIH2, TMEM59L, C2CD4C, CHRNA3, SERTAD4, HSPA1A, SLC26A7, CAMKV, TLE2, KANK4, CFAP161, UNC80, EFNA2, ATG9B, ZNF396, CHD9NB, MEIS3, LRMDA, PEX5L, SYTL3, ADAMTSL1, RFLNA, PID1, UGT3A2, STMND1, TKT

Column: LSA-2023-02054_TableS6.xlsx-DEG_p-adj_0_001_Up-regulated-gene_id
Genes (577): HLA-DOA, TMEM179, ST8SIA2, CDC42BPG, TIPE3, IGFBPL1, ENTPD8, DUSP10, TMEM178A, DENND2A, DPYD, VAT1L, FMNL1, HYDIN, ETS1, CHRNA4, SETBP1, EVA1B, CFAP99, MAL2, AMOT, ZMAT1, FREM1, SOX18, FHAD1, CBLN1, C1orf185, ADAM12, GRM4, SEPTIN5, ELFN1, DSCAML1, FIBCD1, SLC24A2, BMP2, RAI2, TMEM200B, NXF3, LHX2, C16orf86, HGFAC, ERFL, SEMA6B, FANCF, DNALI1, RSAD2, RENBP, GPRC5A, P2RX2, TUBB8, FOSL1, PRSS23, LAMB3, CD34, ASTN1, ADAMTSL1, ABCG1, XYLT1, ZSCAN18, CACNG4, SHROOM2, AGAP2, PLEKHA2, TENT5A, C1QTNF2, UBE2QL1, FAM111A, SNTG1, CACNA1E, SLC1A6, NR5A1, IKZF2, MMP24, DCLK3, ERG, ANKRD24, TBX21, CDH11, THSD7B, NACAD, RTN4RL1, NTRK3, ALK, IFI6, GFRA2, SV2B, AVPR1A, HS3ST4, AGBL1, CHRDL2, OR2L8, EBF2, ARX, GLUD2, PIWIL4, ANKRD1, HRH1, SYT2, FLRT2, RASGRF1, SLC60A1, C1QTNF1, TMEM130, ENTPD3, PDGFD, VSIR, MAPK11, SORCS1, NTNG2, SKAP1, BHLHE41, KRABD2, MUC16, PLEKHG1, KCNS3, SOCS3, DYSF, SRPK3, ZNF528, CNIH2, PLCH2, PIANP, DOCK10, CYS1, SORBS2, GRIK3, KLHDC9, SLC8A3, LUZP2, TGFB1I1, NINJ2, SHD, RTL9, VWF, SYCP2, ERBB4, DGKG, CHRD, DNAI1, FAM131B, SLC6A5, GNAO1, SNAP91, TNC, AMER2, OLFML2B, SLC24A3, SLC1A2, BMERB1, ENTPD2, DYNLRB2, IL16, TP53INP1, CCKBR, PPP1R3A, PLPP2, ATP8A2, COL15A1, VIPR2, FLRT1, KCNH1, DLX3, INSRR, DTX4, TMEM255B, STING1, NAT16, NRIP2, ITGA11, DUOX2, ADCY2, TRPV4, IFIT2, WWC3, CACNA1A, DMRTA1, TMEM271, MEIS3, VWA5A, VPS9D1, IGLON5, CRHR2, OLFM1, HRH2, SRPX2, FLI1, EHBP1L1, FOXA2, ZNF304, NEURL1, SYT11, PLPPR3, GCGR, PDGFB, MYRF, DMBX1, AFF2, SP6, CNTN4, PFKFB1, ATG9B, RSPO1, DNAAF11, LIMS2, NSG1, AGBL4, TFPI, NGFR, SLC6A17, COL20A1, GSG1L, BRINP2, CHD9NB, EDA2R, ONECUT3, KCNK10, ADAMTS5, PERM1, CD163L1, SLC14A2, TUBB8B, DEF6, EPHB6, TMEM72, STMND1, DUSP26, SLC7A10, ETV5, LAMC2, DCHS1, NXPH2, THPO, SCUBE1, CCDC7, SLC5A8, PLD5, SYTL3, SERTAD4, SEMA3C, ADGRD2, NRG1, FLT3, MDGA1, YPEL3, SEPTIN4, IGF2, CTNND2, BEST3, SNX19, PROX1, CYP4X1, PGF, ANKFN1, ADGRA1, NGF, SCUBE3, HSPA2, B3GNT8, UTS2R, KCNH3, KCNB1, DCDC2C, IFI27L2, TAFA4, SORCS3, C2CD4C, FNDC11, KCNA3, SLC6A2, LRMDA, AARD, RELN, PLEKHG4B, SPDYC, ENPP2, KCNA2, FGF13, B3GALT5, KLF2, TLE4, RAB27B, SLC13A5, SLCO3A1, FOXB1, B3GAT1, RGS6, CPAMD8, TEKTIP1, H2BC8, CYRIA, SAMD3, CT55, NTF3, SHC2, FGF12, FBN3, C10orf90, ANOS1, LGALS3, MGAT5B, DNER, KCNH6, PCBP3, DDX60L, OLFML2A, NALCN, BEAN1, C1R, INHBA, BMPER, PIEZO2, SLC16A12, NCAN, SPAG17, ADARB2, SPINT1, PACRG, ESR1, GATA5, ATP8B3, PSD2, GOLGA7B, NFASC, KCNK9, NUTM2B, MYO15B, TRPV3, FBXO15, NRXN2, RHOJ, SLIT3, KCNK12, KCNMB3, SMOC2, OR2J3, KLHL4, FAM181B, FILIP1, SYT14, CDKN1A, NMUR1, SCARA5, KCND2, FOXD2, ASIC2, LINGO3, OPRL1, RBP7, BAALC, COL5A1, CACNA1G, UNC5D, NEGR1, FOXO4, H2AC8, CFAP58, PTPRH, CPED1, RAD9B, CACNG7, ZNF563, ZNF469, SPNS2, ACSBG1, TMEM59L, ASPG, KCNQ3, B3GALT1, SHFL, GDAP1L1, CDH4, CACNG6, PAX5, ANO1, SYNDIG1, GPR143, CIMAP3, GRM8, TTYH1, HAS2, RNF180, FNDC1, RIPPLY3, TNFRSF1B, SORCS2, CAPN14, CRTAC1, COL22A1, TENT5B, PEX5L, DNAH17, MEIOC, HCN4, DEFB134, SULT2B1, CDH22, GRIA3, ATP2B2, TNFAIP2, RRAS, SHANK1, TCHH, SLC26A5, TRPC3, TRIM67, TMEM154, NALF1, PGCKA1, ZNF442, MAF, LRATD1, POMC, GPA33, DOK7, CDH23, PDE1C, AMZ1, IFITM3, MORN5, ZNF396, IL6R, WSCD2, ACAN, RDH16, GLIS1, KANK4, PCDH19, LTBP2, KCNG2, CORO2B, TRPC5, MMD2, PLXNC1, HSPB8, CNGA4, PAPPA, LRRC4B, CTXND1, TRIM17, FSCN2, MAP2, STK32B, ANXA1, FMO4, KCNMA1, FAT3, GAB3, TMEM132E, SYT16, TNFRSF14, FOXB2, ZNF726, REPS2, PTPRE, KCND3, IGFL4, CCDC68, ATXN1, HOXC10, CACNA1I, RBFOX1, FOXF1, GABRE, DPP6, DTX1, CLCN4, CFAP46, ZNF467, FGD5, KATNAL2, SYTL2, SP100, SCN4B, COL6A6, JAKMIP3, CPSF4L, GPR50, FMN1, CHRNA3, SYT9, CACNG5, CPNE4, ACADL, TMPRSS2, UNC80, TENM2, RIMBP3, GCNT2, ADAMTS18, RAG1, SPOCK1, NKX6-2, FIGNL2, NELL1, EFCC1, BHLHE23, ARHGAP33, MAML2, PRR29, CIROZ, XKR4, TMOD1, FAM163B, EFNA2, ADRA1D, OSBPL7, ANXA3, TMEM200A, KNDC1, TCERG1L, CSMD2, KEL, TMEFF2, BIK, PSKH2, C6orf141, FOXQ1, HAND1, ADGB, SULT1C4, CHST1, GDF6, L1CAM, GRIN2A, WIF1, PCSK2, FBXL7, SEL1L2, PAX7, LRRC15, DGKI, FNDC5, PVALB, MYCN, WDR72, ZBTB46, ZBTB16, LRRC71, CD1D, TRPM5, STX1B, IQCN, TLCD3B, CFTR, KCNK2, NNMT, PAPPA2, GRIN3B, MAP6, PLXNA2, ELAVL4, LHFPL3, MPPED1, TLE2, FZD10, KLF12, RND2, KCNT1, STXBP5L, PID1, DTX3, DDX60, TMEM114, CCDC175, RHOU, ZNF608, SEZ6L, OR2L5, MATN3, PLPP7, USH2A, CFAP161, NOVA2, KCNQ1, CR1L, FGF14, PLXNA4

Column: LSA-2023-02054_TableS6.xlsx-DEG_p-adj_0_001_Up-regulated-gene_name
Genes (580): DCHS1, NXF3, SHROOM2, CACNA1A, SULT1C4, NR5A1, PFKFB1, SHFL, ONECUT3, TLE4, WWC3, BEST3, ASIC2, ENTPD2, TRPV3, PIANP, CACNG5, SRPK3, CDH11, KCNB1, REPS2, NRXN2, NOVA2, TMEM178A, SYT16, DTX3, LHX2, ANKRD1, HOXC10, H2AC8, CACNA1I, SYNDIG1, SEPTIN4, SLC24A3, KCNK2, DOCK10, OSBPL7, TMEM59L, ARX, SLC60A1, TNFRSF1B, WSCD2, PGF, MAPK11, MEIOC, SEMA6B, SYT9, GPR143, DMBX1, STXBP5L, CDH4, IGFL4, ERG, ZNF442, RRAS, KCNS3, CIMAP3, BHLHE23, PDE1C, MMP24, MATN3, CRYZL2P-SEC16B, TMEM179, OR2L8, SORCS1, IQCN, ZNF528, AGBL4, KCNK9, FIGNL2, WDR72, ZSCAN18, PPP1R3A, NCAN, USH2A, XKR4, TMPRSS2, KCNH1, XYLT1, SLC5A8, TMEM200A, PAPPA, PAX7, LHFPL3, IGFBPL1, TMEFF2, OR2L5, KLF2, DCDC2C, PLCH2, FZD10, TMEM132E, TRPV4, PSKH2, ELAVL4, GLUD2, ZNF467, RHOU, UTS2R, YPEL3, SNAP91, TTYH1, PERM1, ITGA11, SOCS3, TLE2, CCDC7, PLEKHA2, SV2B, NGFR, MORN5, PLXNA2, ADGB, DTX4, CRTAC1, GSG1L, ANKFN1, FOXQ1, KCNMB3, FLRT2, TENM2, NRG1, GRIN3B, ETV5, SHANK1, SCUBE1, RBP7, FOXO4, KCNH6, CDH23, MAF, NGF, KCNK12, SEPTIN5, TUBB8B, RDH16, BEAN1, PSD2, SULT2B1, KEL, ALK, NKX6-2, SCARA5, SLC24A2, SNTG1, BIK, RAB27B, HAS2, PAX5, DNALI1, CCKBR, ZNF563, KCNMA1, MYO15B, AGBL1, IFIT2, HLA-DOA, RHOJ, PVALB, FLT3, ST8SIA2, AARD, DEFB134, FILIP1, EFCC1, RIMBP3, TIPE3, CFAP99, FOXF1, TRPM5, FAT3, SLC7A10, ERFL, SLC6A5, ANXA1, BRINP2, PAPPA2, FGF12, DNAAF11, SLC1A2, FGF13, DNER, PLEKHG4B, EDA2R, SCN4B, PEX5L, CACNA1G, FBN3, SYCP2, UBE2QL1, NALF1, PACRG, GCGR, CAPN14, FGD5, UNC80, ZNF396, CHD9NB, ETS1, STING1, MAL2, FOXA2, VAT1L, ATP8A2, TMOD1, NTF3, FOXD2, C1QTNF1, EBF2, SP6, SHC2, C1orf185, SLCO3A1, NMUR1, PLD5, SLC6A17, KLHDC9, NTRK3, EHBP1L1, RELN, TMEM72, ANXA3, KCNA3, ADAMTS18, C2CD4C, ADRA1D, FAM111A, PGCKA1, SYT14, SLC8A3, FLI1, CDKN1A, C1R, DGKI, SOX18, TAFA4, TUBB8, ANOS1, ARHGAP33, FOSL1, VPS9D1, ACSBG1, BMP2, FBXL7, CFAP58, DCLK3, P2RX2, PCBP3, STK32B, SERTAD4, IL6R, GDAP1L1, RBFOX1, FAM181B, PTPRE, IGF2, CIROZ, B3GNT8, TNFRSF14, GCNT2, EFNA2, MDGA1, SLC6A2, LUZP2, ASTN1, MAML2, ESR1, AGAP2, PIEZO2, SYT2, TENT5A, SLC13A5, SRPX2, AFF2, GLIS1, DNAI1, DTX1, COL6A6, CBLN1, GOLGA7B, VWA5A, GPRC5A, ADAMTSL1, FOXB1, CSMD2, ATP8B3, DLX3, RAI2, SHD, CYRIA, TP53INP1, KRABD2, CT55, GNAO1, CD34, RENBP, SCUBE3, SETBP1, TRPC3, SPDYC, MAP2, LRRC4B, HRH1, RAD9B, SPOCK1, KCNK10, DEF6, B3GALT5, RAG1, CDH22, SORCS3, TMEM255B, PDGFD, LIMS2, ZNF469, ACAN, CNIH2, INHBA, DPYD, KCNQ3, NTNG2, OLFML2A, SLC26A5, CACNG4, AVPR1A, FAM163B, GFRA2, LRRC15, ENPP2, ADGRA1, FMN1, ZNF726, HS3ST4, GATA5, ASPG, LAMB3, COL5A1, IFITM3, FMO4, TRIM67, AMZ1, TEKTIP1, IFI6, SP100, MUC16, NSG1, NACAD, MPPED1, FIBCD1, FSCN2, CHRNA4, ADARB2, IL16, VIPR2, ZNF304, ERBB4, ADGRD2, IKZF2, SORCS2, L1CAM, RGS6, PLXNC1, KLF12, CLCN4, LRMDA, EVA1B, GRIA3, NRIP2, TMEM114, ADCY2, HSPA2, PRR29, C16orf86, TNC, ANO1, SYT11, BHLHE41, ADAMTS5, RTL9, NOX5, MYRF, PCDH19, HGFAC, PROX1, VSIR, TENT5B, ZMAT1, SLC14A2, CACNG6, CTNND2, GABRE, KCNT1, LINGO3, TBX21, GRM4, RASGRF1, DOK7, ABCG1, NALCN, RNF180, C10orf90, CNTN4, OLFM1, CR1L, H2BC8, FANCF, MYCN, JAKMIP3, HCN4, CORO2B, HSPB8, KCND2, CHRD, NINJ2, TRIM17, STX1B, CACNG7, PID1, RSPO1, TRPC5, B3GAT1, BAALC, CPAMD8, ANKRD24, SNX19, CTXND1, GAB3, OLFML2B, LGALS3, FLRT1, IGLON5, AMER2, KCNQ1, FOXB2, SPNS2, FMNL1, GRIN2A, CNGA4, OR2J3, IFI27L2, COL22A1, CD163L1, LRATD1, SLIT3, DSCAML1, LTBP2, UNC5D, TGFB1I1, CPNE4, ADAM12, PTPRH, KANK4, CYP4X1, FNDC11, TMEM271, CFTR, PDGFB, ZNF608, CHRNA3, CCDC175, TCERG1L, RIPPLY3, NEURL1, TMEM130, ENTPD3, MEIS3, SYTL2, POMC, AMOT, NAT16, ATG9B, DUSP10, ZBTB16, CD1D, RFLNA, RTN4RL1, DYSF, THPO, SPAG17, MMD2, BMERB1, DDX60, PCSK2, NELL1, TCHH, MAP6, WIF1, TMEM154, C1QTNF2, GRM8, PIWIL4, CHST1, SMOC2, HYDIN, KCND3, NUTM2B, SLC16A12, ZBTB46, SORBS2, DUSP26, DUOX2, KCNA2, KNDC1, INSRR, PRSS23, KCNG2, LRRC71, RSAD2, KLHL4, PLPP2, DNAH17, HAND1, FHAD1, DGKG, VWF, CFAP46, EPHB6, GPR50, NXPH2, GPA33, DMRTA1, SLC1A6, DENND2A, MGAT5B, FNDC5, FNDC1, DPP6, GDF6, ENTPD8, SPINT1, SEL1L2, TLCD3B, PLPP7, C6orf141, TMEM200B, KCNH3, CDC42BPG, CPED1, NNMT, SEMA3C, ACADL, DYNLRB2, TFPI, CACNA1E, FAM131B, CFAP161, COL20A1, LAMC2, OPRL1, BMPER, CRHR2, CHRDL2, SEZ6L, CYS1, RND2, ATXN1, THSD7B, GRIK3, ATP2B2, KATNAL2, FGF14, SKAP1, SAMD3, ELFN1, FBXO15, HRH2, STMND1, PLPPR3, NEGR1, COL15A1, CCDC68, PLEKHG1, NFASC, PLXNA4, DDX60L, B3GALT1, SYTL3, CPSF4L, TNFAIP2, FREM1

Column: LSA-2023-02054_TableS6.xlsx-29_svtRNA1_2_predicted_targets-gene_id; LSA-2023-02054_TableS6.xlsx-29_svtRNA1_2_predicted_targets-gene_name
Genes (28): CR1L, KCNH1, SLCO3A1, C1QTNF1, IGFBPL1, SLC24A3, DDX60L, PDGFD, FIGNL2, RBP7, SPINT1, EBF2, DNAH17, SLIT3, SLC14A2, FLRT2, KCNMA1, ADAM12, SKAP1, PLEKHG1, VAT1L, GRIA3, ADAMTS18, ERBB4, PLXNA4, LTBP2, PAPPA2, AGBL1
